Source: Rummagene, which extracts columns of genes from supplementary tables. Genes are given as human symbols even where the study used another organism, and not in the table's order.

Genes (240): AWAT1, RAI1, SPTLC2, LPP, LPIN1, HAGHL, RDH13, PLA2G15, HHAT, SREBF2, GPCPD1, CYP2S1, SIRT3, STS, DGKG, ACOT9, OXR1, DEGS1, DGKH, LHFPL5, CYP11B2, RDH8, CYP4F11, PAQR8, MGLL, GLP2R, FTO, IDH1, PI4KA, SAP30L, PLD5, PGK1, FFAR1, SUCNR1, INSL4, CYB5D1, DHCR24, COXFA4L2, CYP27C1, LDLRAD1, PIK3R6, PLCH2, TFPI, ADH1B, OSBPL3, CYB5R3, GK5, LMF2, HSD11B2, FASN, PIP5K1C, ALDH1A2, ACAD11, SLC27A1, PLCE1, INPP5B, PDE2A, IRS4, LHFPL4, MICOS10, CYP51A1, FNTB, LRPAP1, ACADSB, HDLBP, LPGAT1, G6PC2, GSTM5, CMC1, NOX5, NDUFB9, PDE11A, APOL2, OARD1, RAI14, IGF1R, INPP5A, ACSM2B, PNLIPRP3, PPARA, PGAM1, DLST, CLYBL, NAT16, IDH3G, ACSBG1, FA2H, OGDH, PIP4K2B, PREX1, GPAT4, ACBD5, LSS, CPT1B, PPARGC1B, AOAH, APOB, NR1H3, PTGER3, INPP4A, ENOSF1, IGF2R, OSBPL11, QTMAN, PIGL, APOL3, PIK3C3, PDK1, GSR, MRPS27, MLXIP, SDHAF1, PIGU, IGFBP3, AMACR, PLCXD1, ITPK1, AGPAT4, BPIFA3, PITPNB, LRAT, FOXN1, H6PD, RXRA, PLCD3, ELOVL7, FFAR2, PIK3CG, SLN, STARD5, PLA2G7, LPIN2, NDOR1, IP6K3, PLCXD3, LDLRAD2, PTGFRN, GSTO1, G6PC1, HSDL1, CYP11B1, CYP8B1, PLP1, PEX7, ACSF2, TIMM22, APOLD1, SORD, NDUFAF7, MRPS25, PIK3C2G, GPLD1, DBT, FAR2, LIPG, OXNAD1, EHHADH, VLDLR, NQO2, IPMK, BHMT, HSD17B13, UCP3, SREBF1, GLYAT, CRTC1, CDS2, LDLRAD4, PTGES, ACSM2A, ITPR2, APOOL, CS, PGAM5, LRP8, DGAT1, PLCG1, PDK3, MRPS11, CYP20A1, COQ9, PLAAT3, COX6B1, COASY, DPM1, LHFPL2, ITPRIPL2, PC, HILPDA, SCD, PDK2, FAAH, HSD11B1, DAGLA, PLA2G2F, MLYCD, CYP27B1, IGF2BP1, GSTZ1, INPP5K, HSD17B11, FADS6, STARD3, STARD8, LRP10, PIK3CA, DUOXA1, PFKFB4, LMF1, PTGDR, ACSS1, PDE3B, AGK, RETSAT, SDHAF2, LDHA, NDUFA5, INSR, MRPS16, CYP1A1, PITPNA, GPD1, IPPK, ACSF3, CYP46A1, GPIHBP1, CPT1C, DGKD, MECR, MBOAT2, PGAM4, PIGP, RXRB, FADS1, ACACA, LDLRAP1, PLAAT4, LDHD, GSK3B, NDUFAF4
Column: pone.0313185.s002.docx-0-Gene_Symbol

Paper: PMC11548759
